Gene lists read by software from the paper's tables and supplementary files (Rummagene). Names were converted to human gene symbols, whatever the organism studied; row order is not kept.

Genes (7): B2M DDIT3 EGFR GAPDH HSPA5 RPL29 XBP1
Column: cddis2013265a.nxml--Gene
Caption: using ColorOptiTaq DNA polymerase (EURx, Gdansk, Poland). qPCR was carried out using gene-specific primers (**Table 2**)  Sequences of primers used in PCR and qPCRXBP-1GAPDHGRP78EGFRCHOPB2MRPL29

Paper: PMC3730435
